Paper: PMC5865664
Source: Rummagene, which extracts columns of genes from supplementary tables. Genes are given as human symbols even where the study used another organism, and not in the table's order.

Column: oncotarget-09-14207-s002.xlsx-Sheet1-Supplementary_Table_1
Caption: genes are shown in Supplementary Figure 2, as well as the list of genes (**Supplementary Table 1**)
Genes (49): AOAH, AP1S2, ARHGEF6, C1QC, C3AR1, CD163, CD33, CD68, CLIC2, CMKLR1, CPVL, CSF1R, CTSC, CYBB, FCGR2A, FCGR2C, FLI1, FMNL3, GAL3ST4, GGTA1, GIMAP6, GIMAP8, GPR34, HCK, ITGAM, LAIR1, LCP2, LILRA1, LOXL3, LRRC25, MFNG, MNDA, MPEG1, MS4A4A, MS4A6A, MS4A7, RASGRP4, RGS18, RNASE6, SIGLEC7, SIGLEC9, SLC15A3, SLCO2B1, STAB1, STK10, TM6SF1, TNFRSF1B, TRPV2, ZEB2

Column: oncotarget-09-14207-s002.xlsx-Sheet1-Unnamed_3
Caption: genes are shown in Supplementary Figure 2, as well as the list of genes (**Supplementary Table 1**)
Genes (47): AP1M2, ARFIP2, ARMC6, ATP5IF1, COX16, COX5A, DHPS, DMAC2L, EEF1E1, EIF2B4, EIF3I, HNRNPL, HPN, ICA1, MACROD1, METTL25B, MGST2, MRPL20, MRPS34, MTHFS, NME4, OVOL2, PARK7, PITHD1, PKP3, PNKP, POLDIP2, PSMD13, PTGR2, PTRHD1, PTS, QPCTL, RNF126, SFXN4, SLC25A33, SLC25A42, SLC25A45, SMIM7, SYNE4, TCEA3, TMEM141, TRPT1, TSLIG3C, TSTD1, TUT1, YRDC, ZNF875
